Paper: PMC7583141
Source: Rummagene, which extracts columns of genes from supplementary tables. Genes are given as human symbols even where the study used another organism, and not in the table's order.

Column: v1.xml-Table_D_1-Model
Genes (5): BAG6, C6orf47, F2, F3, PLEKHM1
